Paper: PMC11983647
Gene lists read by software from the paper's tables and supplementary files (Rummagene). Names were converted to human gene symbols, whatever the organism studied; row order is not kept.

Column: fonc-15-1556917.nxml-Table_3-Kinases
Genes (8): NEK1, NEK4, NEK9, NEK3, NEK7, NEK2, NEK6, NEK8
